Paper: PMC9276639
Source: Rummagene, which extracts columns of genes from supplementary tables. Genes are given as human symbols even where the study used another organism, and not in the table's order.

Column: GLIA-70-1720.nxml--Protein
Caption: Iba1CD206PU.1SALL1P2RY12Tmem119LYVE1RFPtdTomato
Genes (5): SPI1 LYVE1 SALL1 P2RY12 MRC1
